Paper: PMC6216012
Source: Rummagene, which extracts columns of genes from supplementary tables. Genes are given as human symbols even where the study used another organism, and not in the table's order.

Column: jcav09p3812.nxml--RMs
Caption: The detected allelic frequencies of the mutant-positive cfDNA RMs L1-L4 were shown in Table **3**  Collaborative evaluation of the four multiplex cfDNA RMs (RMs L1-L4) by NGSL1KRASNRASPIK3CABRAFL2L3L4
Genes (5): BRAF, CYRIB, NRAS, KRAS, PIK3CA
